Paper: PMC4626070
Gene lists read by software from the paper's tables and supplementary files (Rummagene). Names were converted to human gene symbols, whatever the organism studied; row order is not kept.

Column: supp_E15-06-0442v1_mc-E15-06-0442-SuppTable.xlsx-Data_Summary-Unnamed_2; supp_E15-06-0442v1_mc-E15-06-0442-SuppTable.xlsx-Replicate_Data-Unnamed_5
Caption: Supplemental Materials
Genes (27): PIK3R2 INPPL1 PARD3 CDK1 HSP90AA1 EGFR ARHGAP35 PXN ITSN2 DYRK1A ATP1A1 VCL ATP11A ELMO2 MAPK1 PLCG1 GSK3B ANXA2 ANKS1A MAPK3 SLC38A2 BCAR1 ROCK2 PTPRA PTK2 HIPK1 PRKCD
